Paper: PMC9393475
Gene lists read by software from the paper's tables and supplementary files (Rummagene). Names were converted to human gene symbols, whatever the organism studied; row order is not kept.

Column: Table_1.docx-0-Unnamed_0
Caption: the correlation between these genes, and found there was no significant covariance between them (**Supplementary Table 1**)  Correlation analysis between features genes  Click here for additional data file
Genes (6): BTG3, LY6E, BST2, C3AR1, TREM1, IER5
